Paper: PMC3460212
Source: Rummagene, which extracts columns of genes from supplementary tables. Genes are given as human symbols even where the study used another organism, and not in the table's order.

Column: v1.xml-Table_1-TNFRSF_TNFSFmember
Genes (11): NGFR, TNFRSF19, CD40LG, TNFRSF1B, TNF, CD40, EDAR, TNFRSF1A, EDA, TNFSF15, TNFRSF25
